Paper: PMC7076121
Source: Rummagene, which extracts columns of genes from supplementary tables. Genes are given as human symbols even where the study used another organism, and not in the table's order.

Column: Data_Sheet_3.xlsx-inflammatory_or_apoptosis_DEGs-Unnamed_9
Caption: screened for genes involved in inflammation and apoptosis in these DEGs (Figure 6E and **Supplementary Data 3**)  Click here for additional data file
Genes (21): ALDOC APLP1 BMP2 C4B C5AR1 CASP1 CCL2 ELMO3 EPHX2 KCNIP3 MAP2K6 MECOM PAK6 PSMB9 PTAFR S1PR3 SCIN SCUBE1 SULF1 TLR3 VAV3

Column: Data_Sheet_2.xlsx-DEGs_after_prdx1_overexpression-Unnamed_9
Caption: were upregulated genes, and 392 were downregulated genes (Figure 6C, Supplementary Figure S5B, and **Supplementary Data 2**)  Click here for additional data file
Genes (522): ABCA8 ABI3BP ACADSB ACAN ACOT1 ACSBG1 ACSF2 ACSM3 ACSS2 ACVRL1 ADAMTS2 ADAMTS5 ADGRD1 ADM5 AK8 AKAP9 AKR1C1 AKR1C3 AKR7L ALDH3A1 ALDOC ALPI ALPK1 AMIGO2 ANGPTL4 ANK3 ANKRD1 AP3B2 APLP1 APOBEC3D AREG ARHGAP30 ARID5A ARRDC4 ATF3 ATOSA ATP5MGL ATP6V0E2 ATP8A1 AVIL B4GALT6 BCO2 BMP2 BNIPL BTBD16 BTBD8 BTN3A3 C14orf93 C19orf38 C1QA C1QTNF6 C1orf167 C2orf15 C3orf52 C4B C5AR1 CABP7 CACNA1H CACNG6 CAMK2A CAPN13 CAPN5 CASP1 CATSPERD CAVIN4 CCDC62 CCL2 CCN1 CCSER1 CD160 CD274 CDC14A CDC42EP2 CDK14 CDON CEBPA CENPE CEP295NL CFAP141 CFAP58 CFAP73 CGN CHAC1 CHIC2 CHMP4A CHRNE CHST13 CLIC2 CMTM8 CNGB1 COL6A3 COX6B2 CP CPED1 CREB3L3 CREBRF CSF2 CSRNP1 CUZD1 CYB5D2 CYP19A1 CYP26B1 DDIT3 DDX60 DERL3 DGAT2 DLX2 DMRTB1 DNAH7 DNAH9 DNAJC28 DNMT3L DOCK8 DRC1 DRC12 DRGX DRICH1 DUSP4 DUSP5 DUSP6 DUSP9 EDN2 EEF2K EGR2 EID2B EID3 ELAVL3 ELMO3 ELOVL2 EMILIN3 EMX2 ENTPD2 EPHA2 EPHA7 EPHB2 EPHX2 EPO EPS8L3 ERBB3 ERRFI1 ETS1 F3 FAAH FAM13C FAM167B FAM222A FAM24B FAM47E FBXW10 FBXW10B FDXR FGA FGB FGG FGL1 FLCN FLRT1 FLYWCH2 FOLR2 FOSB FOSL1 FRMD6 GABRQ GADD45A GADD45B GAL3ST1 GALNTL6 GALR2 GBP3 GDPD3 GJA9 GNAZ GNG7 GNRH1 GPR132 GPR179 GPR37L1 GPRIN2 GUCA1B H2AC7 H2BC18 H3C4 HARBI1 HBEGF HCAR2 HCFC2 HCST HEATR4 HES1 HESX1 HHAT HIVEP3 HMGA2 HNF4A HOXA4 HOXB13 HPD HRH1 HSD17B8 HSPA12B HTR1A ID2 IDH1 IFI44 IFI6 IFIT1 IL11 IL22RA1 IL33 IL6 INPP4B INSIG1 IPCEF1 IRX2 ITGB1BP2 JAG1 JAK3 JUN KBTBD3 KCNB1 KCND3 KCNIP3 KCNJ12 KCNK6 KIAA0825 KLC4 KLF10 KLF15 KLHDC8B KLHDC9 KLHL34 KREMEN2 L3MBTL1 LAMP3 LASP1NB LFNG LGALS3BP LGSN LIMD2 LIPE LPAR4 LRG1 LRRC15 LRRC46 LRRC8C LYNX1 LYPD1 MAB21L4 MALL MAP1A MAP2K6 MB21D2 MCL1 MECOM MED26 MEGF6 MEOX1 MGAT4A MILR1 MLXIPL MMP11 MMP19 MMRN2 MORN3 MPV17L2 MRC1 MTMR10 MUC16 MUC19 MXD3 MYEOV MYH4 MYLK3 MYO15B MYO1A MYOZ3 NAV3 NBPF4 NCKAP5 NKX3-1 NKX3-2 NOCT NPC1L1 NPIPA1 NPIPA8 NPY4R NR1D1 NRG2 NT5E NUAK2 NUDT17 NXF3 OASL OR52K1 OTUD7A OVCA2 P4HA3 PADI1 PAGE2B PAIP2B PAK6 PAOX PCDHB14 PCDHB15 PCDHB2 PCDHGA12 PCDHGC5 PCK1 PDE10A PDE1A PDE7B PDK4 PDZD7 PEA15 PERM1 PHF7 PHLDA1 PHOSPHO1 PIDD1 PIGF PIGZ PIK3R5 PKD1L2 PLA2G4A PLA2R1 PLCB4 PLCH1 PLD6 PLK3 POLR1G POMK PPP1R15A PRDM16 PRDX1 PRG4 PRICKLE1 PRICKLE4 PRRG2 PSG1 PSMB9 PTAFR PTGDS PTGS1 PTP4A3 PTPRN PVR PXYLP1 PYGM RAB11FIP4 RAB26 RASGEF1B RASGRF1 RASGRF2 RASSF9 RGS11 RGS22 RGS9 RHBDL1 RHOV RIPOR2 RIPOR3 RNF150 RNF43 ROR1 RORB RORC RP9 RPS6KL1 RUMY4 S1PR1 S1PR3 SACK1A SACK1E SAMD15 SCAF4 SCARA5 SCIN SCN3B SCUBE1 SDC4 SELENOP SEMA6B SERPINB8 SERTAD1 SERTAD4 SESN2 SH2D1B SH2D3C SH3BGRL SH3RF1 SHB SHFL SLAMF7 SLC12A8 SLC13A3 SLC15A1 SLC1A2 SLC22A14 SLC22A2 SLC22A6 SLC24A1 SLC25A25 SLC25A42 SLC27A1 SLC29A4 SLC30A4-AS1 SLC38A3 SLC51B SLC52A3 SLC6A12 SLCO2B1 SLIT1 SMIM10L2B SMIM31 SNAPC1 SNCA SNED1 SOBP SOCS2 SORBS2 SP5 SPACDR SPIN2A SPINK5 SPRY2 SPRY4 SRSF12 STARD13 STARD8 STC2 STEAP4 STON1 STRA6 STX19 SULF1 SV2B SYDE2 SYT15 SYT16 TAF1D TC2N TCAIM TCEANC TENM4 TENT5B TENT5C TET1 TEX14 TEX19 TEX29 THBS1 TJP3 TLDC2 TLR3 TM4SF19 TM4SF20 TM6SF1 TMEM106B TMEM129 TMEM154 TMEM187 TMEM236 TMEM37 TMEM53 TMOD1 TMPRSS9 TMT1A TNFRSF13C TRABD2A TRAF1 TRAPPC6A TREX1 TRIM31 TRIQK TSC22D3 TSHZ2 TSPAN2 TTC36 TTC6 TTLL6 TTYH2 TUBB3 TUBB4A TUFT1 USH1C USP18 USP51 VASH1 VAV3 VGF VIT VMA22 VMAC WHAMM WNK4 WNT6 WNT8A YPEL1 ZAN ZBTB10 ZBTB43 ZC4H2 ZEB2 ZFP30 ZFP36L1 ZFR2 ZMYM5 ZNF433 ZNF441 ZNF442 ZNF461 ZNF462 ZNF517 ZNF549 ZNF586 ZNF606 ZNF699 ZNF716 ZNF749 ZNF764 ZNF79 ZNF831
